Paper: PMC12112599
Gene lists read by software from the paper's tables and supplementary files (Rummagene). Names were converted to human gene symbols, whatever the organism studied; row order is not kept.

Column: jfb-16-00177.nxml-Table_2-Gene_Name
Genes (10): AKT1, NIP7, GAPDH, MAPK3, ACTB, UTP18, CCNA2, CTNNB1, MRPL4, UBA52
